Gene lists read by software from the paper's tables and supplementary files (Rummagene). Names were converted to human gene symbols, whatever the organism studied; row order is not kept.

Genes (390): THBS1 EMP3 SLC25A39 PRSS23 RPSA RPL13A GRN SLC2A1 SPINT2 CHCHD2 MGP RCN1 TKT PGM2L1 RPL39 WFDC2 MDK SEMA3C RPS6 AKR1B1 CMTM3 ZFP36L2 RPLP2 ALDOA NME4 LTF GCLC S100P FHL2 PCSK1N EDN2 CYP3A5 UBC H3-3A IGFBP3 LDHA TXNRD1 TFF3 CFH COX6B1 HSP90AB1 CEBPB SRI RHOC MAP1B DNAJB11 TNFRSF12A LSR ERGIC3 FAM3C RPL23A ATP5MC2 TMEM45B MMP7 CLDN2 RHOB KRT18 MUC5B BZW2 TRIM2 RPL10A CRLF1 CHI3L1 DUSP5 PABPC1 PFDN4 MT1F AKR1C3 CDC42EP1 PLTP RPS16 SUB1 OLFML3 MANF IER3 CDH3 AGR2 ISOC2 ECE1 SPATS2L GPX2 PTGES CD82 EDN1 SRPK1 SEZ6L2 RPS21 DSP CANX GPI AKR1C2 DEFB1 CDKN1A ERRFI1 PYCR1 CLDN3 NENF MGST2 CRABP2 ZYX NAP1L1 CXCL14 CEACAM5 NQO1 ABRACL TFPI2 RPL27 TMEM92 RPS14 ASS1 TMEM258 RPL15 SPINK1 TFF1 MTHFD2 IGF2BP2 EEF1B2 HSPB1 EIF4EBP1 PRMT1 TGFB1 SOX4 CYBA RPL7A SERPINA1 ANXA1 HMGB3 CCT6A RPLP0 PLAUR CLCF1 HSPA5 MAFF H1-2 TMSB10 NPM1 PMAIP1 ADGRF1 SERINC2 FAM114A1 CP MDH2 MPZL2 PPIB ENAH RPS27A UPP1 ARPC3 DAP NANS TMEM167A OCIAD2 BSG RPS9 LDOC1 CAPN8 HMGA1 DEPP1 CCT5 HSP90B1 SFN UCP2 PLPP5 RAMP1 RND3 COTL1 EXOSC5 LITAF ITGB2 UFC1 MGST1 LDHB PSAP RPS19 SOX9 RPL18 TSPAN6 JPT1 PAFAH1B3 RPL37A RPL37 RPL5 IGFBP6 TMEM14A AMIGO2 SNX9 HILPDA KRTCAP2 CPD TGM2 ENO1 SYTL2 G6PD ARHGDIB LAD1 LY6E PDIA3 S100A11 TGFBI SEM1 DHRS7 RPL12 BZW1 GDF15 TXN SNRPD2 VGLL1 TMEM123 RPS5 KDELR2 COL1A1 LGALS4 TMEM14C CX3CL1 NT5E GOLM1 MUC20 MT-CO2 SDF2L1 RPL19 DDIT4 STEAP3 RPL31 UGDH RPL7 UQCC2 SHMT2 FXYD5 DPYSL3 PGD VASP PFN2 SRD5A3 GGT5 LMAN1 TNC HSP90AA1 CLDN10 FN1 P4HB PLSCR1 CSTB PRDX4 MYDGF CFL1 ACTG1 ISYNA1 HPGD MIF CFB OSTC RPS18 TMED9 RPL28 MARCKSL1 PHLDA2 MET PIGT PHACTR3 C12orf75 NICOL1 GSN HIPK2 C5 RPL13 MT2A CALR G0S2 ZNF581 PDLIM7 HYOU1 TPI1 PLPP2 CDKN2A RGS10 BACE2 SSR4 BTF3 HES1 CLU CTSA PDLIM5 FBL KCNN4 LMAN2 IGFBP2 AKR1B10 SORL1 RPS7 RPL35A KDELR3 SH3BGRL3 PLAU PKM VSTM2L TIMP1 PTMA ABCC3 PPP1R14B ADAM9 SPDEF BBLN RAN DDOST FAM162A RACK1 P4HA1 CXCL8 CLIC1 PDIA4 BCAS1 MARCKS BIK CRIP2 SSBP1 RPL41 RPN2 S100A2 SLC16A3 ITGA2 AKR1C1 KLK6 ALDH1A1 CTSB GADD45A NSMCE1 LCN2 TESC CALU PDLIM4 MUC4 PFN1 SLC16A7 COXFA4L3 TM4SF1 CKLF INHBB NARF TMED3 HNMT ANGPTL4 SLCO2A1 NHP2 GAPDH TMEM45A BAX NPDC1 NEK6 FTH1 RPL18A NACA CTSE KRT19 FBXO32 STEAP1 AZGP1 CLDN4 TALDO1 TSPAN1 SELENOH MRPL24 ST6GALNAC1 KRT8 PHLDA1 CRELD2 ANAPC11 PFKP HLA-DQA2 RPS2 RPLP1 PDIA6 FOSL1 TSPAN8 RPS4X RPS8 RASD1 ERO1A QSOX1 RPL29 RPL36 TPM2 RHOV NUCB2 KDELR1 PTGR1 ADH1C RPS3A PLIN3 TNFRSF21 H3-3B
Column: 41586_2025_9985_MOESM5_ESM.xlsx-Cell_State_Signatures-KAC

Paper: PMC12960256
